Paper: PMC9738029
Source: Rummagene, which extracts columns of genes from supplementary tables. Genes are given as human symbols even where the study used another organism, and not in the table's order.

Column: 12933_2022_1715_MOESM3_ESM.xlsx-Sheet1-Table_S2_Genes_within_each_SNP_set_associated_with_multiple_cardiometabolic_trait
Caption: method recurrently to investigate SNP sets without prior biological knowledge. Our exhaustive search uncovered 2**3**  Additional file 3: Table S2. Genes within each SNP set associated with multiple cardiometabolic trait
Genes (34): ACADS, ADAMTS18, BIRC3, C7orf33, CABP1, CNTNAP2, FBP1, GJA1, GRM8, HSPH1, INTU, KLK5, KLK6, KLK7, KLK8, LOXL2, MAN2C1, MMP20, MMP27, MMP7, MON1B, MSX2, NAALADL2, NOX3, NRG4, PLK4, SCAMP5, SHANK2, SNX33, SPTLC3, SYCE1L, THSD7B, TRMT9B, UBE2Q2

Column: 12933_2022_1715_MOESM3_ESM.xlsx-Sheet1-Unnamed_3
Genes (32): ACADS, ADAMTS18, BIRC3, C7orf33, CABP1, CNTNAP2, FBP1, GJA1, GRM8, HSPH1, INTU, KLK5, KLK6, KLK7, KLK8, LOXL2, MAN2C1, MMP20, MMP27, MMP7, MON1B, MSX2, NOX3, NRG4, NSG2, SCAMP5, SNX33, SPTLC3, SYCE1L, THSD7B, TRMT9B, UBE2Q2
